Paper: PMC4297869
Source: Rummagene, which extracts columns of genes from supplementary tables. Genes are given as human symbols even where the study used another organism, and not in the table's order.

Column: mmc2.xls-Foglio1-Unnamed_4
Caption: identify “driver” copy number alterations (CNAs), defined as recurrent regions of amplification or deletion (**Table S2**)  Table S2. SNP 6 Analysis of GBM Tumors, Related to Figures 1, 2, 3, and 4
Genes (13): EGFR, MGMT, CCND2, ERRFI1, RB1, TP53, MDM4, PDGFRA, CDK4, PTEN, NGFR, MDM2, NF1

Column: mmc2.xls-Foglio1-Unnamed_5
Caption: identify “driver” copy number alterations (CNAs), defined as recurrent regions of amplification or deletion (**Table S2**)  Table S2. SNP 6 Analysis of GBM Tumors, Related to Figures 1, 2, 3, and 4
Genes (169): MSI2, SLC39A10, UGT1A8, MYO1B, CELF4, DMRT1, TENM4, GUCY1A2, LANCL2, LSAMP, ADGRB3, SLC9A8, PLPP2, PHB1, TYRP1, ZNF716, DCUN1D4, PTPRZ1, SOX13, DLL1, SCFD2, LRRC3C, STAG2, NPHP4, SPECC1, SMARCA2, CACNA1C, NUDCD3, APPBP2, DIP2C, GABPB1, METTL22, ETV6, RABGEF1, PDE4DIP, ZDHHC21, ANKFN1, RECQL5, OPTN, EBF3, ZDHHC17, CNOT2, ARHGAP26, EYS, TNFSF12, FSTL5, KLK3, POU2F1, DPPA3, DDX5, GLDC, IRF4, ATP13A4, LGSN, SNX4, NEBL, IQSEC3, SEC61G, STK38L, FOXD4, CCND2, FXN, PLIN2, STOML3, F13A1, DPF2, TNFSF11, SOX21, IFI6, ZNF248, USP7, SNRK, ITCH, MGMT, OGFRL1, ENPP7, KCNT2, PLXNA4, PIGF, EIF2B3, MYT1L, GSTA4, APOL6, WDR19, NF1, OS9, MGAT5B, RPS6, INTS7, NUP107, TIMP2, MTAP, TPTE, CERKL, MS4A4A, VLDLR, ISL1, RAPGEF2, NLK, FCHSD2, HJV, USP32, THBS2, CNTN6, NFIB, DPP6, TTLL7, LMBRD1, DLX3, PAPSS2, PFN2, PGM5, ZFC3H1, KMT5C, XPNPEP1, ROCK1, CTNNA2, RPH3AL, SALL2, ARL9, KIAA0753, COLEC12, EGFR, ZNF273, VEGFC, DUSP22, CTAG2, METTL4, RBFOX1, TECRL, ADAMTSL1, HLF, FBN1, PTPRD, CLCN2, DEFB125, BET1L, FOCAD, STAM, TRIM48, SMAP1, SLC30A2, ATP2B2, COL19A1, MON2, RABGAP1L, LRP1B, AJAP1, CIITA, HIVEP1, ADORA2A, NEIL3, KDM4C, NUAK1, LAMP1, FAM135A, RGS10, SND1, HYDIN, GABRA5, SFMBT2, CDC42BPA, MYL2, ASB3, ZFP42, POLR1F, TANC2, ANKRD17, TRIO

Column: mmc2.xls-Foglio1-Unnamed_6
Caption: identify “driver” copy number alterations (CNAs), defined as recurrent regions of amplification or deletion (**Table S2**)  Table S2. SNP 6 Analysis of GBM Tumors, Related to Figures 1, 2, 3, and 4
Genes (129): CDKN2A, DEFB126, HOPX, P2RY2, OSBPL11, TXNIP, FILIP1L, ANO10, DEGS1, DTL, OPA1, EBF3, ESCO1, ABAT, SH2D1A, TMEM97, AGAP2, PSMB1, ADD3, ACAP2, PPM1D, ZNF25, TRIML2, CETN1, NPC1L1, NOG, SLC6A12, IFNA5, AGA, FIP1L1, IRF4, MED27, PPM1H, LGALS9B, NGFR, SEC22B, KCNAB2, WDR27, ACER2, NABP1, UGT1A10, GSDMA, ZNF117, TNFSF13, CMTR2, VOPP1, ETNK2, TXNDC17, EGFR, SLC35E3, ALB, CSRP2, LANCL2, TTN, BCL2L14, PTP4A1, DNAH7, NR3C1, GAB3, MS4A7, NDC80, OMG, FAM76A, EDN1, CER1, TIGD3, PRKACB, GRTP1, EPRS1, CYB561, PELO, TRIM63, TYRP1, CILK1, LEMD1, VDAC1, TMEM114, TMEM236, ZNF596, LRRC66, AASS, ZDHHC21, CWC15, KLK2, CKAP4, MCM10, POLR2H, PIP5K1B, SIRT3, DEXI, OR10G3, CACYBP, TUBA3C, PTPRD, SAP30BP, MARF1, COX6B2, ZNF678, NEUROD1, GABRG3, ABCC4, NPHP4, SMURF2, RPS6, TJP2, SPMAP2, HACD4, SNRNP25, MMD, CHIC2, DIP2C, KCNV2, OR4C16, APOL5, ITIH5, HECTD3, CRIPT, CD247, FUBP3, TIAL1, GPR75, ZNG1A, THAP2, EXOC2, GPR68, MRPS23, COL19A1, CBX2, SPATA2

Column: mmc2.xls-Foglio1-Unnamed_7
Caption: identify “driver” copy number alterations (CNAs), defined as recurrent regions of amplification or deletion (**Table S2**)  Table S2. SNP 6 Analysis of GBM Tumors, Related to Figures 1, 2, 3, and 4
Genes (121): NVL, ITGA1, TYRP1, CDKN2A, MPDZ, ACE, ZNF33A, MXI1, SUCLG1, TENM1, STX12, P2RY6, LGALS3BP, IL11, KLK4, EVI2B, COL9A1, PRDM12, EPHA5, ACER2, EYS, FGF23, ITGA3, RBFOX2, OR4C11, LANCL2, E2F7, RHBDF1, MED31, OOEP, MRPS14, CBX8, POLR3B, PSMD3, LRRC4, SAMD13, ERV3-1, PPP1R2, SGCB, CER1, MRC1, BAG3, ITIH2, SLC24A2, GSX2, CUX2, REN, APPBP2, OR10G2, SOCS5, SAMD11, MDM2, SNRPD1, UGT1A9, PABIR1, SENP3, FKBP4, CLDN10, IFNB1, SEC14L1, TMEM196, FREM1, ANKRD34A, BPNT1, PHF10, FBXO9, CHAC2, SLC25A45, CLUL1, CCDC88C, CALB2, MS4A14, PHYH, LNX1, PSMD13, KLHL9, ENTREP1, UROD, BAGE, GRIN2A, CDK18, VOPP1, TBP, EXOC2, NXPH3, TMEM100, VEZF1, HUS1B, TCF7, SLC6A13, MAP1LC3A, HMHB1, STK17B, DKC1, METTL22, UPB1, C2CD4C, RIMS1, ADPRHL1, LARP4B, KCNAB2, RNF114, PPFIBP1, PUM3, TMEM186, CAVIN2, EPSTI1, CHD5, TNFAIP1, CLEC16A, NTNG2, DEFB127, FAABTP, PAXIP1, NDE1, DDX56, AFP, PDIK1L, ITGB4, BCAS3, THPO

Column: mmc2.xls-Foglio1-Unnamed_8
Caption: identify “driver” copy number alterations (CNAs), defined as recurrent regions of amplification or deletion (**Table S2**)  Table S2. SNP 6 Analysis of GBM Tumors, Related to Figures 1, 2, 3, and 4
Genes (112): SPATA18, APOD, POLDIP2, DDX43, KLK5, PDK2, MYH11, ZSWIM5, EXOSC2, CANT1, CSF3, POTED, FGF6, RFLNB, CYB5A, ITFG2, GCM1, ABHD3, CBX4, MRC1, MACC1, ATF7IP2, SRSF1, NAV3, KIN, NOC2L, CHRD, TMED4, GLRX3, MPDZ, IFNA6, INPP5F, SMNDC1, SEPTIN9, SEPHS1, DZIP1, CDRT15L2, SLC60A1, AFM, PDGFRA, FAM135A, OR4E2, MRPS35, TNN, KISS1, SLC24A2, APBA1, DCUN1D2, APOL3, ARHGEF17, FAM110D, ITGA2, DNAH6, PMM2, TMEM238, USP8, DCAF12L2, SOCS1, MLLT3, ERLEC1, RPL22, DGKE, PHETA1, GTPBP4, ZNF19, EIF4A1, SHC2, SMCHD1, GALK1, MLLT10, HJV, MPG, SPOP, KCNH6, PDCD2, PGGHG, TSPAN31, SKP1, PRKACG, SETX, PTEN, HUS1B, FOXF2, DNAJC15, ZNF37A, TBX2, IFNA21, TPTE2, RFX3, DOCK8, UGT1A7, CPM, RBM8A, CDKN2B, PPP1R8, PCTP, OR4S2, SNAI1, TBC1D15, EVI2A, PIGU, FREM1, MS4A5, FRMD8, SEPTIN14, KCNQ5, YIPF5, VOPP1, IARS2, PPP2R5A, DEFB129, KDM5A

Column: mmc2.xls-Foglio1-Unnamed_9
Caption: identify “driver” copy number alterations (CNAs), defined as recurrent regions of amplification or deletion (**Table S2**)  Table S2. SNP 6 Analysis of GBM Tumors, Related to Figures 1, 2, 3, and 4
Genes (109): NHSL2, IDI2, ZNF713, DYNLL2, DNASE2B, CARHSP1, IFITM2, NRIP2, MLLT3, KLHL42, DAD1, OGDH, KIAA0040, CDK4, CD68, CDKN2B, DIPK1C, TTF1, HTR5A, TCERG1L, SNRPD3, MPHOSPH8, FOCAD, TYMS, UGT1A6, DMRTA1, USP50, TBX4, DNAJC3, TRIM51, USP22, SLC9D1, ENOX1, RASSF6, BCAS3, CHST4, ZNF92, RPL28, KLHL17, RAB3GAP2, CIMAP1D, ANKFN1, KCTD16, UBE2V1, DUSP5, NFIB, FXN, TBC1D23, KHDC1L, TRIM25, GTF3C3, APOL4, EPHB3, IFNA13, ITGB8, DCAF7, KLK6, HPDL, FOXC1, SYT1, ADGRB3, GLIS3, CHIC2, COMMD3-BMI1, ELK4, SEBOX, MED24, VPS53, CCDC77, TXNIP, PPP2CA, EMP2, GOLT1A, CCDC40, ABL1, BEND7, MPDZ, MIB1, FAM117A, ATP5F1C, PEX11B, USP46, IFNA4, JMJD4, PPP1R9B, PTAR1, MOCS2, ELOVL5, ABCC1, NPRL3, DCAF12L1, EMILIN2, CGAS, ZNF593, SH2B3, RELT, H3-3B, TNP2, KANK1, LRP6, WDR26, MS4A1, SLC13A5, DEFB132, KIT, RNF207, DCTD, NCOA6, MCMBP

Column: mmc2.xls-Foglio1-Unnamed_10
Caption: identify “driver” copy number alterations (CNAs), defined as recurrent regions of amplification or deletion (**Table S2**)  Table S2. SNP 6 Analysis of GBM Tumors, Related to Figures 1, 2, 3, and 4
Genes (106): QRFP, KLK7, GAA, LMBRD1, MPDU1, PSPC1, SNAPC3, TNRC6C, PLEKHN1, COIL, CDKL3, PTHLH, ICMT, MTO1, FST, DMRT1, TRPM7, SNAP47, GATA6, BARHL1, SLC45A3, HACD4, SGCA, TPH2, SCYL1, TMSB10, MUTYH, RFX4, FOXQ1, DHRS7B, PRPF18, MRPS17, GGT1, ZDHHC21, IDI1, TNR, ATXN2, ABHD4, CNKSR1, XAF1, GPR75, UBE2S, PRELID2, MAGEF1, EPX, RPF1, MCFD2, PACC1, UGGT2, ZMIZ2, MAP3K3, CXCL8, PLEKHB1, TJP2, LEP, NUBP1, MUC20, NACA2, MS4A12, ANKRD34A, SMC3, THRA, GCLC, NIT2, ITGA10, ABCB5, PLEKHA6, MANSC1, C1QTNF1, APOL2, TBX2, TFDP1, ROPN1B, INSIG1, KHDC1, IFITM1, NIPSNAP2, CCDC122, PRM2, PAWR, ENOSF1, GSX2, UGT1A5, SEC23IP, KDR, PEDS1, CNDP2, IFNA7, SMAP1, GEMIN4, KAT7, DLGAP2, MPP1, TAT, LIPI, ABCC6, DMRTA1, IFNA2, MADCAM1, DNAH14, UNK, VTN, PGAP1, GNA13, B4GALNT3, HBZ

Column: mmc2.xls-Foglio1-Unnamed_11
Caption: identify “driver” copy number alterations (CNAs), defined as recurrent regions of amplification or deletion (**Table S2**)  Table S2. SNP 6 Analysis of GBM Tumors, Related to Figures 1, 2, 3, and 4
Genes (108): PSIP1, RBM8A, GLOD4, NDUFS4, LBR, ATP4B, GGT7, CLN8, B3GAT2, NOMO3, ZCCHC3, IFITM3, SRD5A3, APOL1, TMEM11, PLPP4, TAC4, RAB6A, PPP2R2D, DDX31, LACC1, MKS1, MUC4, BRIP1, SCPEP1, OR5I1, EIF4A3, EN2, GATA3, MARVELD3, CEBPB, CATSPER4, LTBP3, HS6ST3, SARM1, CNDP1, MS4A13, RTL5, PIP4K2A, ZMYM5, CYP27B1, TTC7A, SLC41A3, COP1, PDGFRA, WDR37, RBM11, CXCL6, TBX4, GMDS, PSME4, CTAGE1, GNG5, SOX15, SP8, VPS8, IDI1, CER1, KLHL31, SHISA7, SPPL2A, HES3, PRSS38, FRMD4A, NIPSNAP2, ENTREP1, ENGASE, STRADA, TOE1, UGT1A4, PRM1, PSPH, KLK8, NFIB, TOMM70, UNC13D, OXA1L, HBM, ANKRD44, ANKRD35, TMEM236, YES1, COL19A1, RIC8B, FIBCD1, LPIN2, TRHDE, DMRT3, PPP1R12A, RBM20, EYA3, CCDC91, IFNA8, NINJ2, FOXM1, NR1D1, NENF, NUCKS1, PPIA, IFNB1, DPPA5, RBM28, FOXF2, EEF1A1, IFNA17, MPLKIP, BRAP, RGS9

Column: mmc2.xls-Foglio1-Unnamed_12
Caption: identify “driver” copy number alterations (CNAs), defined as recurrent regions of amplification or deletion (**Table S2**)  Table S2. SNP 6 Analysis of GBM Tumors, Related to Figures 1, 2, 3, and 4
Genes (94): PPP1R15B, ADARB2, OR8K5, INTS2, CEP85, PTPRQ, AKAP1, TMC6, AXIN2, RASL11B, IFNA14, SLC7A7, APBA1, PTAFR, METTL1, SLC17A5, LPO, ZMYM2, ISOC2, ARL15, CLDN22, SLC46A1, AP4E1, SF3B1, MSL1, UGT1A3, EBLN1, FREM1, F8, COL9A1, LITAF, DMRT2, ATF3, OGFRL1, GPR153, TESK2, PSPH, SRP9, TEKT1, IFNA21, ACAD10, PEX11B, HBA2, VKORC1L1, MAMDC2, CCDC47, WNK1, RAB29, CDNF, RBBP8, FXR2, CTBS, B4GALNT4, MYOM2, CDC34, TMEM165, CNPY1, PHLPP2, MRPS17, PIAS3, TSC22D1, TNK2, ATXN7L3B, MRPL48, ARHGEF10, NXN, PRRT4, ALDH1L1, GRK1, ACSS2, BNC2, BORCS5, MRC1, GTF3C4, ERGIC2, FOXC1, PTPN1, CARD14, LNP1, LAMC3, SOX12, MARK1, ACYP2, IFNA1, NACA2, WDR37, OXGR1, PF4V1, LRRC1, WBP2, RBFOX3, H2AZ2, MYH9, HES4

Column: mmc2.xls-Foglio1-Unnamed_13
Caption: identify “driver” copy number alterations (CNAs), defined as recurrent regions of amplification or deletion (**Table S2**)  Table S2. SNP 6 Analysis of GBM Tumors, Related to Figures 1, 2, 3, and 4
Genes (94): ISG15, MAP2K3, RBM33, FAM89B, SGSH, TSC1, KDR, SPINK5, PIK3C2B, CD109, PDCD4, ZNF628, H2AB1, AP1G1, IMPDH1, PARD6B, FOCAD, TULP3, DDX42, MRPL52, KLF15, PLPP6, HSPA13, PKP3, NUDT17, TRIM47, CCT6A, SMARCA2, TSPYL6, TMTC1, CLOCK, OOEP, GARIN4, CNTLN, SHBG, NRSN2, CASC3, CALM2, WDR11, PIN4, ABR, SLC13A2, MSI2, GMDS, SP4, PAPPA2, MS4A8, TXN2, TFRC, XYLT1, TMC8, HSPD1, SLC41A1, CEP112, BRIP1, TMEM45A, SCFD2, SH3BGRL3, IFNE, MYF6, BMI1, WRNIP1, CABLES1, GZMM, OR8J1, ITGA10, GJA3, AIF1L, DUSP16, KLK10, RAD52, CCDC163, GSS, DNAJC8, ZNF407, CLDN24, MBNL2, DLX4, EEF1AKMT3, COA4, EHHADH, ACOT7, MPO, FAM135A, KCNC2, HSPA14, MRC1, CXCL1, PTAR1, H3-3A, HBA1, MED13, MYL12B, STK32C
